Paper: PMC8247903
Source: Rummagene, which extracts columns of genes from supplementary tables. Genes are given as human symbols even where the study used another organism, and not in the table's order.

Column: CPT-109-1668.nxml--Isoform; CPT-109-1668-s003.docx-0-Unnamed_0
Caption: activities of the 6 major CYPs before and after surgery are reported in Table **1**  Mean MRs ± SD of the six CYP isoforms during the study course (baseline, D1, D2, D3, and discharge; n = 30CYP1A2CYP2B6CYP2C9CYP2C19CYP2D6CYP3A
Genes (6): CYP2D6, CYP1A2, CYP3A4, CYP2C9, CYP2C19, CYP2B6
